Source: Rummagene, which extracts columns of genes from supplementary tables. Genes are given as human symbols even where the study used another organism, and not in the table's order.

Genes (7): C2 C3 C4A C5 C6 C7 C9
Column: ijerph-19-11128.nxml--Sample_wt
Caption: First, the SS, MTs, and CG were mixed at different ratios (**Table 3**)  The mixing ratios of SS, MTs, and CGC1C2C3C4C5C6C7C8C9

Paper: PMC9518390
